Paper: PMC5941770
Gene lists read by software from the paper's tables and supplementary files (Rummagene). Names were converted to human gene symbols, whatever the organism studied; row order is not kept.

Column: OMCL2018-9827312.nxml--Interacting_UPR_branches
Genes (7): EIF2AK3, DDIT3, ATF6, IL1B, IL6, ERN1, ATF4
